Paper: PMC11243610
Gene lists read by software from the paper's tables and supplementary files (Rummagene). Names were converted to human gene symbols, whatever the organism studied; row order is not kept.

Column: v1.xml-Table_1-Non-Kinase_Off_Target
Genes (10): ABCB1 ADORA3 AKR1C3 BRD4 FECH NQO2 PDE10A STING1 TRPM6 TTR
